Paper: PMC13789898
Source: Rummagene, which extracts columns of genes from supplementary tables. Genes are given as human symbols even where the study used another organism, and not in the table's order.

Column: 41398_2026_4375_MOESM1_ESM.xlsx-Table_S4-Unnamed_16
Genes (2434): A3GALT2, ABCB10, ABHD11, ABHD12, ABHD17C, ABHD4, ABI2, ABL1, ABLIM3, ABR, ABTB3, ACBD6, ACER2, ACLY, ACOT7, ACOT9, ACSF3, ACTB, ACTL9, ACTN1, ACTN2, ACTN4, ACTR3B, ADAD1, ADAM10, ADAM11, ADAM2, ADAM8, ADAMTS17, ADAMTS2, ADAMTSL3, ADARB1, ADARB2, ADCY5, ADCY9, ADGRA1, ADGRB1, ADGRB2, ADGRD1, ADGRL1, ADGRL3, ADRA1B, ADRA2A, ADRM1, AEBP2, AFF2, AGAP1, AGAP3, AGL, AGO1, AGO2, AGO3, AGPAT3, AGPAT4, AGTPBP1, AHCTF1, AHCYL2, AHDC1, AHSP, AIF1, AIRE, AK4, AK8, AKAP10, AKAP11, AKAP12, AKAP6, AKAP7, AKNA, AKR1A1, AKT3, ALAD, ALG1, ALK, ALKAL1, ALOX15, ALX4, AMN, AMOTL2, AMTN, AMZ1, AMZ2, ANAPC7, ANGEL1, ANKH, ANKLE2, ANKMY1, ANKRD10, ANKRD50, ANKRD52, ANO10, ANO5, ANXA2, AP1S2, AP2A2, AP2B1, AP3M2, AP5B1, APBA1, APBB1IP, APBB2, APC2, APCDD1, APCDD1L, APOOL, APP, ARF1, ARFGEF3, ARHGAP10, ARHGAP20, ARHGAP21, ARHGAP22, ARHGAP27, ARHGAP29, ARHGAP33, ARHGAP35, ARHGAP4, ARHGAP45, ARHGDIA, ARHGEF10, ARHGEF10L, ARHGEF19, ARID3A, ARK2N, ARL1, ARL2BP, ARMC1, ARMC5, ARMC8, ARMH4, ARPC5L, ARRDC2, ARTN, ARX, ASAH2, ASAP2, ASAP3, ASGR1, ASIC1, ASIC2, ASPG, ASPNAT, ASPSCR1, ASTN1, ASXL3, ATAD3A, ATAD5, ATCAY, ATF4, ATG16L1, ATL3, ATOH7, ATOH8, ATOSB, ATP11A, ATP13A1, ATP1A4, ATP1B2, ATP2A2, ATP2B2, ATP2C2, ATP4B, ATP6AP2, ATP6V0A2, ATP8A2, ATP8B1, ATP9B, ATRNL1, ATXN7L1, AUH, AUTS2, AXIN1, B3GNT4, B3GNT7, B4GALNT2, B4GALT2, B4GALT6, BAHCC1, BAHD1, BAIAP2, BAIAP2L1, BAIAP3, BAMBI, BAZ1B, BBLN, BBS9, BBX, BCAR1, BCAS4, BCL11A, BCL11B, BCL2, BCL2A1, BCL2L1, BCL3, BCL7A, BCOR, BEAN1, BEGAIN, BEST1, BHLHA9, BICDL1, BIN1, BIN3, BMF, BNIP3, BOC, BOP1, BPHL, BPIFC, BPNT2, BRD3, BRDT, BRSK2, BTBD10, BTBD17, BTBD19, BTBD3, BTNL8, C10orf67, C14orf132, C14orf39, C14orf93, C17orf58, C19orf25, C19orf53, C1GALT1, C1GALT1C1, C1QL2, C1orf56, C20orf96, C2orf72, C4orf50, C5orf58, C5orf63, C6orf141, C8orf33, CABLES1, CABP2, CACNA1A, CACNA1C, CACNA1D, CACNA1E, CACNA1G, CACNA1H, CACNA2D1, CACNA2D2, CACNA2D3, CACNA2D4, CACNB2, CACNG6, CACNG8, CADM1, CADM2, CADPS, CALM1, CALN1, CAMK1D, CAMK2B, CAMLG, CAMSAP2, CAMSAP3, CAND1, CAP1, CAPN15, CAPN2, CAPN5, CARM1, CARMIL2, CASC3, CASK, CASP7, CASR, CASZ1, CBFA2T2, CBFB, CBLC, CBLN2, CBX4, CBX7, CC2D1B, CCBE1, CCDC124, CCDC154, CCDC57, CCDC71, CCDC73, CCNA1, CCNE1, CCNF, CCNJL, CCNP, CCSER2, CD24, CD38, CDC14A, CDC14B, CDC42BPB, CDC42EP1, CDCP1, CDH11, CDH2, CDH23, CDH4, CDH7, CDIP1, CDK1, CDK12, CDK17, CDK18, CDK2AP1, CDK5R1, CDK5RAP2, CDKN1C, CDNF, CDON, CDR2L, CDX1, CDX2, CELF1, CELF2, CELF4, CELSR2, CEMIP, CENPC, CENPU, CEP164, CEP170B, CEP55, CETN1, CFAP161, CFAP36, CFAP410, CFAP46, CFAP61, CFAP92, CFAP97D2, CGAS, CGN, CHCHD6, CHD6, CHD7, CHFR, CHGA, CHLSN, CHRDL2, CHRM3, CHRNB1, CHRNB4, CHST1, CHST13, CHST7, CHST8, CIC, CIMIP6, CKB, CLCN3, CLCN5, CLDN10, CLDN3, CLEC20A, CLIP1, CLIP4, CLN5, CLPTM1L, CLSTN2, CLTA, CLVS1, CMKLR2, CMTM8, CNGA3, CNNM1, CNNM4, CNOT10, CNOT12, CNOT3, CNOT6L, CNP, CNPY1, CNR1, CNR2, CNTN1, CNTN2, CNTNAP2, COA1, COG6, COL11A2, COL22A1, COL26A1, COL4A2, COL6A2, COL9A1, COLEC11, COMMD9, COMP, COPS3, COQ3, CORO1C, CORO2B, CORO6, COX7A2L, CPA2, CPAMD8, CPLX2, CPNE5, CPT2, CPXM1, CRACR2B, CREBBP, CRHBP, CRMP1, CRPPA, CRTAC1, CRTC1, CRY2, CRYBG1, CSGALNACT1, CSTF2, CTBP1, CTBP2, CTCF, CTDSPL2, CTLA4, CTNNB1, CTNND2, CTPS2, CTSB, CTSD, CTSV, CTTNBP2, CUL1, CUL2, CUL3, CWC22, CWC27, CXCR4, CXXC1, CXXC5, CYB561, CYB5R3, CYBC1, CYBRD1, CYP26B1, CYSTM1, CYTH3, DAAM2, DAB1, DAG1, DAPK1, DBF4B, DCAF12, DCAF5, DCDC1, DCHS2, DCLK2, DCLRE1C, DDB2, DDX10, DDX17, DDX21, DEAF1, DEGS2, DENND2B, DEPTOR, DES, DGKH, DGKQ, DGKZ, DHRS3, DHX30, DHX9, DIDO1, DIP2C, DIPK1B, DIPK1C, DISP1, DISP2, DISP3, DIXDC1, DLGAP2, DLL3, DLL4, DLST, DLX4, DLX5, DMBX1, DMRT3, DMTN, DMXL2, DNAH12, DNAH17, DNAJB12, DNAJC10, DNAJC13, DNAJC6, DNM1, DNMT3A, DOC2A, DOC2B, DOCK1, DOCK10, DOCK4, DOCK5, DOK4, DPF1, DPF3, DPH7, DPP7, DPY19L2, DPYSL2, DPYSL3, DPYSL5, DROSHA, DSC3, DSCAM, DST, DTD1, DTNA, DTNB, DTNBP1, DTX2, DUS1L, DUSP10, DUSP2, DUSP22, DVL1, DYNC1I2, DYNC2H1, DYNC2I1, DYRK1A, DYRK2, DYSF, DZIP1, E2F6, E2F7, EBF2, EBF3, ECE1, ECPAS, ECRG4, EDEM1, EDEM2, EDEM3, EDF1, EEF2K, EEIG1, EFEMP1, EFNA5, EFNB1, EFNB2, EFR3B, EGFR, EGLN1, EHBP1, EHBP1L1, EID2, EIF1, EIF2AK4, EIF4A3, EIF4E, EIF4H, ELAVL2, ELF2, ELFN1, ELFN2, ELMO1, ELOVL3, ELOVL6, EMB, EMILIN3, EML5, EMP2, EMX1, ENOSF1, ENPP2, ENPP7, ENTPD4, ENTPD8, ENTREP2, ENTREP3, EOMES, EPAS1, EPB41L1, EPB41L3, EPC2, EPCAM, EPHA10, EPHA3, EPPK1, EPS15L1, ERBB4, ERCC6, ERN1, ERN2, ESPN, ESR1, ESRRA, ESRRB, ESYT2, ETV6, EVI5, EVL, EXD3, EXPH5, EYA2, EYA4, EZH1, F11R, F2RL1, F7, FA2H, FADS3, FAF1, FAM107B, FAM110A, FAM110B, FAM120B, FAM149A, FAM163B, FAM168A, FAM168B, FAM171A2, FAM171B, FAM181B, FAM193A, FAM20B, FAM20C, FAM222A, FAM234A, FAM50A, FAM53B, FAM81A, FAM91A1, FAR1, FARP1, FAXC, FBLL1, FBLN1, FBLN2, FBLN5, FBLN7, FBN3, FBRS, FBRSL1, FBXL16, FBXL18, FBXL20, FBXL5, FBXO10, FBXO27, FBXO41, FBXW8, FCAMR, FDX1, FDXR, FEM1C, FERMT1, FGF12, FGF13, FGF14, FGF18, FGF22, FGF4, FGF9, FGFBP3, FGFR4, FGFRL1, FHIP2B, FHL2, FIS1, FKBP7, FLAD1, FLII, FLT3, FLT4, FLYWCH2, FMN2, FMNL2, FNBP1L, FOXB1, FOXD1, FOXI2, FOXI3, FOXK1, FOXL1, FOXN3, FOXO4, FOXO6, FOXQ1, FRAT1, FRMD3, FRYL, FSD1L, FSTL3, FSTL4, FTCDNL1, FURIN, FUS, FUT2, FZD2, FZD5, G6PD, GAB3, GABBR1, GABBR2, GABRB3, GAD2, GADD45B, GAK, GAL3ST1, GALNT1, GALNT13, GALNT17, GALNT2, GALNT9, GAN, GAPVD1, GAREM2, GARRE1, GAS7, GATA3, GATA4, GATAD2A, GBA1, GBX1, GCHFR, GCNT4, GDAP2, GDF1, GDF7, GDI2, GDPD1, GEMIN6, GET4, GFI1, GGA1, GGH, GHSR, GIGYF1, GIPC3, GJA8, GK, GLB1L2, GLCE, GLG1, GLI2, GLP2R, GLUL, GMEB1, GNAI2, GNAO1, GNAQ, GNB2, GNG13, GNG4, GNG8, GNL2, GNMT, GNPDA1, GNPTAB, GOLGA8A, GOLIM4, GOLPH3, GOSR1, GPA33, GPATCH1, GPC6, GPM6A, GPNMB, GPR101, GPR135, GPR137B, GPR139, GPR148, GPR153, GPR157, GPR160, GPR161, GPR85, GPRC5B, GPRC5C, GPX3, GPX7, GRAMD1B, GRAMD4, GRB10, GRB14, GRB7, GREB1, GRHPR, GRIA4, GRID2, GRID2IP, GRIK1, GRIK3, GRIK4, GRIN1, GRIN2A, GRIN3A, GRIN3B, GRK5, GRK6, GRM1, GRM4, GRM8, GRP, GSC, GSDMD, GSDME, GSE1, GSN, GTF2E2, GTF2IRD1, GTF3A, GUCY1A1, GYG1, H6PD, HAAO, HAP1, HAS3, HAX1, HBP1, HBQ1, HCN1, HCN2, HDDC2, HECTD4, HECW2, HERC1, HERC2, HERC3, HERC6, HES3, HES7, HEXB, HGFAC, HGH1, HHLA2, HIKESHI, HINFP, HIPK2, HIVEP1, HIVEP3, HJURP, HK1, HK2, HLA-DPA1, HLA-DQA1, HLA-DQB1, HLA-DRB1, HLA-DRB5, HMGB2, HMGB3, HMGCS1, HMX1, HMX2, HMX3, HNF1B, HNRNPLL, HNRNPU, HNRNPUL1, HOMER1, HOMER2, HOMEZ, HOOK2, HOXB7, HOXC12, HOXD11, HOXD3, HP1BP3, HPCA, HPS3, HPS6, HPSE2, HS3ST3A1, HS3ST4, HS6ST1, HS6ST2, HSPA12A, HSPA12B, HSPB1, HSPG2, HTATIP2, HTR6, HUNK, ID4, IDH3A, IDUA, IFFO1, IFFO2, IFI27L2, IFNGR2, IFNL2, IFNLR1, IFT22, IFT81, IGF1R, IGF2BP2, IGF2R, IGFBP6, IGSF10, IGSF21, IGSF9B, IHH, IKZF1, IL15, IL17D, IL27RA, IL7R, IMPACT, IMPG1, INF2, INHBB, INPP5A, INPP5D, INPP5F, INPPL1, INSM1, INTS1, IP6K2, IPO11, IPO5, IQCE, IQSEC1, IQSEC2, IRAK3, IREB2, IRF4, IRF5, IRX1, IRX2, ISL1, ISLR2, ISM1, ISM2, ITGA11, ITGA6, ITGA8, ITGAD, ITGAX, ITGB2, ITIH3, ITPKA, ITPKB, ITPR2, IWS1, JADE1, JAG2, JAK1, JAKMIP3, JDP2, JHY, JOSD2, JPH2, JPH3, JPH4, JPT1, JSRP1, KANK3, KANSL2, KAT2B, KAT5, KAT6A, KATNIP, KAZN, KBTBD8, KCMF1, KCNA2, KCNA5, KCNB1, KCND2, KCNF1, KCNG4, KCNH2, KCNH5, KCNH8, KCNIP2, KCNIP3, KCNK1, KCNK10, KCNK17, KCNK3, KCNK5, KCNK9, KCNN1, KCNN2, KCNN4, KCNQ1, KCNQ2, KDM2B, KDM4C, KDM5C, KDM6B, KDM8, KEAP1, KHNYN, KHSRP, KIAA0319, KIAA0825, KIAA1217, KIAA1549L, KIAA1586, KIF13B, KIF18B, KIF19, KIF1A, KIF22, KIF26B, KIF6, KIF7, KIFAP3, KIFC1, KIRREL3, KLB, KLF12, KLF15, KLF16, KLF5, KLHL11, KLHL12, KLHL13, KLHL24, KLHL29, KLHL35, KLHL5, KLHL6, KMT5C, KPNA2, KPNA4, KREMEN2, KRT19, KRT82, KRTDAP, L3MBTL1, L3MBTL3, LAMA1, LAMC1, LAMP1, LATS2, LBH, LBHD2, LBR, LCLAT1, LCORL, LDB3, LEKR1, LEPROTL1, LETM1, LFNG, LGALS3, LGMN, LGR6, LHB, LHFPL3, LHX2, LHX6, LHX8, LHX9, LIMK2, LIMS2, LIN9, LINGO1, LITAF, LLGL1, LMAN2L, LMBR1, LMF1, LMNA, LMNB2, LMO2, LMO4, LMOD1, LMX1A, LOC101929614, LOC105379198, LOC112267908, LOC124901866, LOC124904792, LONRF1, LONRF2, LPAR3, LPCAT4, LPIN2, LPL, LRATD1, LRP1B, LRP5, LRP6, LRRC15, LRRC20, LRRC32, LRRC4B, LRRC56, LRRC7, LRRK1, LRRN2, LRRN4, LSM11, LTB4R, LTBP3, LTK, LYPD1, LYPD6, LYST, LZTS1, LZTS2, MACC1, MACIR, MACROH2A1, MAD1L1, MAEA, MAFA, MAFB, MAGI2, MAGOHB, MAML3, MAMLD1, MAN2A2, MAN2B2, MAN2C1, MANF, MAP1LC3A, MAP1S, MAP3K10, MAP3K14, MAP3K20, MAP3K21, MAP3K5, MAP3K8, MAP4K4, MAPK11, MAPK4, MAPK8, MAPK8IP1, MAPKAP1, MAPKAPK2, MAPRE2, MAPT, MARCHF4, MARK3, MARK4, MARS2, MAST4, MATK, MATN3, MAX, MB21D2, MBNL3, MCC, MCTP2, MDGA1, MEAF6, MEAK7, MED12, MED13, MED16, MED18, MED27, MED6, MEFV, MEGF11, MEGF6, MEGF8, MEIS3, MEN1, MESD, METRNL, METTL24, MFAP2, MFGE8, MFHAS1, MFSD2A, MGARP, MGAT1, MGAT5B, MIB1, MIB2, MICAL3, MICALL1, MICU1, MICU2, MICU3, MID2, MIDEAS, MIER3, MINK1, MIXL1, MKI67, MKNK1, MKNK2, MLLT1, MLX, MLYCD, MMD, MME, MMEL1, MMP15, MMP2, MMP9, MN1, MNT, MOB2, MORF4L1, MOSPD1, MOSPD3, MPC1, MPO, MPP7, MPPED1, MPZL1, MPZL2, MRC2, MRGPRF, MRGPRX2, MRI1, MROH6, MRPL17, MRPL44, MRPL58, MRPS18A, MRPS31, MRTFB, MS4A4A, MSANTD3, MSI1, MSL2, MSRA, MSRB1, MSRB3, MT-CO1, MT-CO2, MT-CO3, MT-CYB, MT-ND1, MT-ND2, MT-ND3, MT-ND4, MT-ND4L, MT-ND5, MT-ND6, MT2A, MTA2, MTARC2, MTCH2, MTCL2, MTDH, MTG2, MTHFD1L, MTHFD2, MTLN, MTMR3, MTMR6, MTR, MTSS2, MTUS2, MUC2, MUC5AC, MUC6, MVB12B, MX1, MX2, MXRA5, MYDGF, MYG1, MYH15, MYLK4, MYO15A, MYO16, MYO18A, MYO1B, MYO1C, MYO1H, MYO5A, MYO5B, MYOM2, MYT1L, NAA30, NAAA, NACC2, NADK, NADSYN1, NANOS3, NAP1L4, NAPA, NASP, NBN, NBPF4, NCAPG2, NCAPH, NCK2, NCOA6, NCOR2, NCR2, NCS1, NDC1, NDFIP1, NDRG4, NDUFA10, NDUFB7, NDUFV3, NECAB3, NEGR1, NEIL2, NEMF, NEO1, NET1, NEURL1, NEUROD2, NFATC1, NFE2L1, NFIA, NFIC, NFKBIZ, NFRKB, NGFR, NHERF2, NHS, NHSL2, NHSL3, NIBAN3, NID2, NINL, NIPSNAP1, NKAIN4, NKX1-2, NKX2-2, NKX2-5, NKX3-2, NKX6-2, NKX6-3, NLRP5, NMT1, NMT2, NNMT, NODAL, NOG, NOL3, NOL4, NOS2, NOTCH3, NOTCH4, NOTO, NOVA2, NOX4, NPAS3, NPAS4, NPC1, NPDC1, NPHS2, NPLOC4, NPR2, NPTX1, NPTX2, NPTXR, NR1D1, NR5A1, NRAS, NRBP1, NRCAM, NRG1, NRG2, NRGN, NRK, NRP2, NSD1, NSD2, NT5C1A, NT5M, NTM, NTMT1, NTNG1, NTNG2, NTPCR, NUBP1, NUCB2, NUDT1, NUDT18, NUDT5, NUP160, NUP210, NUP35, NUP58, NXN, NXPH1, NXPH4, NYNRIN, OCA2, ODF2, OLFM1, OLIG1, OLIG3, ONECUT2, ONECUT3, OPCML, OPRK1, OR10H2, OR7A17, ORAI3, OSBP2, OSBPL1A, OSBPL3, OSBPL5, OSBPL9, OSCAR, OSMR, OSTM1, OTUD4, OVGP1, OVOL1, OXR1, P2RX1, P4HA1, P4HA2, PABPC1, PABPC4, PACS2, PADI2, PAFAH1B1, PAFAH1B2, PAIP1, PAIP2B, PAK4, PAK5, PALD1, PALM, PALM2AKAP2, PALM3, PALS1, PAM, PANX2, PAPLN, PAPPA, PAPSS1, PAQR7, PARD6B, PARM1, PARP1, PARP8, PARS2, PARVA, PASK, PAX2, PAX6, PAX7, PAX9, PAXX, PBX4, PCBP2, PCDH15, PCDH17, PCDH19, PCDH7, PCDHB13, PCGF3, PCM1, PCNX1, PCSK9, PDE11A, PDE12, PDE1C, PDE2A, PDE4A, PDE8B, PDGFB, PDGFRA, PDIA4, PDIA5, PDIA6, PDIK1L, PDILT, PDLIM1, PDPK1, PDRG1, PEBP1, PEBP4, PEMT, PEPD, PER2, PEX39, PEX7, PFDN4, PGAP1, PGBD2, PGCKA1, PGPEP1, PGR, PGS1, PHAX, PHC1, PHF10, PHF11, PHF14, PHF21B, PHF3, PHIP, PHLDB1, PHLPP1, PHOX2A, PI4K2A, PID1, PIEZO1, PIEZO2, PIF1, PIGG, PIK3AP1, PIK3R1, PIK3R2, PIK3R4, PILRA, PIP4K2A, PIP4K2C, PIP5K1B, PIP5K1C, PITPNB, PITPNC1, PITPNM1, PITPNM3, PKD1, PKD1L1, PKHD1, PKMYT1, PKN3, PKNOX1, PKP2, PKP3, PLA2G10, PLA2G15, PLCD1, PLCH1, PLCH2, PLD1, PLEC, PLEKHA5, PLEKHB1, PLEKHG1, PLEKHG3, PLEKHG4B, PLEKHG5, PLEKHH2, PLEKHS1, PLK4, PLPPR2, PLRG1, PLVAP, PLXNB1, PLXNB2, PLXNC1, PNCK, PNLIPRP2, PNPLA2, PNPLA5, PNPLA6, POC1A, POGK, POLG2, POLR2D, POLRMT, POM121, POM121C, POMP, POMT1, POP7, POU2AF2, POU2F3, POU6F1, PPA2, PPARD, PPARG, PPCDC, PPFIBP1, PPM1E, PPP1CC, PPP1R12C, PPP1R16B, PPP1R3G, PPP2R2B, PPP2R2D, PPP2R3A, PPP2R5B, PPP3CC, PPP6R1, PPRC1, PPTC7, PQBP1, PRAM1, PRDM1, PRDM14, PRDM16, PRDM4, PRDM6, PREB, PRELID2, PREPL, PREX1, PRICKLE1, PRICKLE2, PRKAG2, PRKAR1A, PRKAR1B, PRKCA, PRKCD, PRKCG, PRKCH, PRKD2, PRKX, PRMT2IP, PRMT3, PROCA1, PROKR1, PROSER2, PRPS1, PRR5L, PRRC2B, PRRT1B, PRRX2, PRSS12, PRSS36, PRTG, PRUNE2, PRXL2B, PSD2, PSD3, PSD4, PSG3, PSIP1, PSMB4, PSMD11, PSMG1, PTBP1, PTCH2, PTCHD3, PTDSS2, PTF1A, PTGER1, PTGER2, PTGR1, PTHLH, PTK2, PTK6, PTP4A3, PTPN2, PTPRF, PTPRM, PTPRN2, PTPRU, PTS, PXDN, PXK, PYCR3, PYROXD1, QRICH1, QSER1, R3HCC1L, RAB11FIP4, RAB11FIP5, RAB20, RAB23, RAB26, RAB33A, RAB36, RAB40B, RAB40C, RABGEF1, RAD23A, RAD52, RADIL, RAET1L, RAI1, RALB, RALGDS, RALGPS1, RALYL, RAMP3, RANBP17, RANGAP1, RAP1B, RAP1GAP, RAP1GAP2, RAP1GDS1, RAPGEF2, RARB, RASA1, RASA3, RASD1, RASD2, RASGEF1B, RASGEF1C, RASIP1, RASL10A, RASSF5, RAVER1, RAX2, RBBP6, RBBP7, RBFOX3, RBL1, RBM17, RBM19, RBM20, RBM28, RBMS1, RBMXL2, RBPMS2, RC3H2, RCAN1, RDH13, RDX, RECK, REEP1, REL, RELL1, RELN, RELT, RERE, RET, REV1, REXO1, RFTN1, RGCC, RGL3, RGPD8, RGS10, RGS12, RGS14, RGS20, RHOU, RHPN1, RIMBP2, RIMBP3, RIMKLB, RIMS3, RIOX2, RIPOR3, RLF, RNASEH2C, RNASET2, RNF114, RNF125, RNF126, RNF130, RNF144B, RNF150, RNF2, RNF213, RNF216, RNF220, RNF38, RNPEP, ROBO2, ROBO3, ROR1, ROR2, RP1L1, RPA1, RPE, RPH3AL, RPL6, RPRD1A, RPS19, RPS6KA1, RPS6KA2, RPS6KA4, RPS6KC1, RRBP1, RREB1, RSPO1, RTL6, RTL8C, RTN1, RUBCNL, RUFY2, RUNX1T1, RUNX2, RWDD1, RWDD2B, SAC3D1, SACK1D, SAE1, SAMD11, SAMD14, SAMD5, SAMTOR, SAR1B, SBF1, SBF2, SBSPON, SCAF8, SCAMP5, SCARB1, SCARF1, SCD, SCD5, SCFD2, SCG2, SCGB2A1, SCML1, SCN4A, SCN4B, SCNN1G, SCRG1, SCYL3, SDC1, SDC3, SDHAF1, SDK1, SDK2, SEC11A, SEC13, SEC14L1, SEC14L5, SEC23B, SEC24D, SECISBP2L, SEMA4B, SEMA4C, SEMA7A, SEPTIN14, SEPTIN9, SERGEF, SERINC5, SERPINA6, SERPINA9, SERTAD2, SESN2, SETD1A, SETD9, SETX, SFI1, SFMBT2, SFSWAP, SFTA3, SGCB, SGCZ, SGMS2, SGPP2, SGSM2, SH2B2, SH2B3, SH2D3C, SH2D5, SH3BP1, SH3BP5, SH3GL3, SH3GLB2, SH3PXD2A, SH3PXD2B, SH3RF1, SHANK1, SHANK2, SHB, SHCBP1L, SHD, SHF, SHH, SHISA3, SHISA8, SHISA9, SHISAL2B, SIAH1, SIDT1, SIK2, SIK3, SIM1, SIM2, SIN3A, SIRAL2, SIRT4, SIX1, SIX2, SIX4, SKAP1, SKAP2, SKI, SKOR1, SKP2, SLC12A5, SLC12A8, SLC13A3, SLC15A4, SLC16A12, SLC18B1, SLC1A6, SLC22A17, SLC23A2, SLC24A4, SLC25A10, SLC25A12, SLC25A13, SLC25A20, SLC25A24, SLC25A25, SLC25A37, SLC25A4, SLC25A42, SLC25A48, SLC26A2, SLC27A4, SLC29A2, SLC29A4, SLC2A10, SLC2A12, SLC2A4, SLC30A1, SLC35D1, SLC35D2, SLC36A4, SLC37A1, SLC38A9, SLC3A2, SLC44A2, SLC45A4, SLC47A1, SLC49A3, SLC4A10, SLC4A11, SLC4A7, SLC50A1, SLC5A5, SLC5A7, SLC61A1, SLC66A2, SLC6A17, SLC6A3, SLC6A5, SLC7A2, SLC7A5, SLC9A2, SLC9A3, SLC9D1, SLCO5A1, SLCO6A1, SLF2, SLFN13, SLIT3, SLITRK1, SLITRK2, SLITRK3, SLITRK4, SLMAP, SMARCA4, SMARCC1, SMARCD3, SMDT1, SMIM13, SMIM24, SMIM29, SMLR1, SMO, SMTN, SMURF1, SNAPC1, SNAPC2, SNAPC4, SNED1, SNN, SNPH, SNRK, SNRPB2, SNTA1, SNTG2, SNX11, SNX19, SNX22, SNX29, SNX33, SNX6, SNX7, SOD2, SORBS1, SORBS2, SORCS1, SORT1, SOS1, SOWAHB, SOWAHD, SOX14, SP1, SP8, SPAG16, SPAM1, SPATA18, SPATA21, SPATA2L, SPATA6L, SPATC1L, SPATS2, SPEG, SPINT2, SPMAP2L, SPR, SPRED1, SPRYD7, SPSB1, SPTB, SPTBN1, SPTBN2, SPTBN4, SRBD1, SRC, SRCIN1, SRD5A2, SREK1, SRF, SRGAP3, SRPK2, SRSF4, SRSF8, SRXN1, SSBP2, SSBP4, SSC5D, SSU72, SSX2IP, ST14, ST3GAL2, ST6GAL1, ST6GALNAC5, ST8SIA4, ST8SIA6, STAB2, STAC2, STAG1, STARD3NL, STARD8, STK17A, STK17B, STK24, STMN3, STOX2, STT3B, STX11, STX1A, STX1B, STX2, STXBP1, SULF2, SUMO3, SUN1, SUPT16H, SUPT20H, SUPT20HL2, SUSD1, SUSD5, SV2A, SV2B, SVIL, SYAP1, SYBU, SYK, SYN3, SYNDIG1, SYNDIG1L, SYNE1, SYNE3, SYNGAP1, SYNGR2, SYT10, SYT14, SYT16, SYT2, SYT3, SYT7, SYT9, SYTL1, SYTL3, SZRD1, TAB2, TAC1, TACC2, TAF4B, TAFA5, TANC2, TAOK1, TARBP1, TASOR, TBC1D1, TBC1D10A, TBC1D14, TBC1D31, TBC1D8, TBCD, TBL1X, TBL3, TBX1, TBX20, TBX21, TBX3, TBX5, TBXT, TCEA2, TCERG1L, TCP11L1, TDRD7, TECPR2, TEDC1, TENM3, TENM4, TERT, TET3, TEX101, TFAM, TFAP2C, TFR2, TGFB1, TGFB1I1, TGFBR3, THADA, THAP3, THBS1, THBS4, THOC1, THSD7B, TIAL1, TIGAR, TIMELESS, TIMM10, TIMM13, TIMM44, TIMP2, TINCR, TIPRL, TLCD3A, TLE2, TLE3, TLK2, TLL1, TLN2, TLX3, TM6SF1, TM9SF1, TM9SF4, TMED10, TMEFF2, TMEM120A, TMEM121, TMEM128, TMEM131, TMEM131L, TMEM132B, TMEM14C, TMEM163, TMEM165, TMEM17, TMEM171, TMEM178A, TMEM178B, TMEM179, TMEM183A, TMEM185A, TMEM200B, TMEM201, TMEM229B, TMEM235, TMEM240, TMEM243, TMEM245, TMEM275, TMEM39B, TMEM50B, TMEM63C, TMEM74, TMEM9, TMEM92, TMOD1, TMPRSS2, TMPRSS9, TMTC1, TMTC4, TNK1, TNKS, TNNT1, TNPO2, TNRC18, TNXB, TOLLIP, TOM1, TONSL, TOP3A, TOR3A, TOR4A, TOX2, TP73, TPCN1, TPD52L1, TPK1, TPM1, TPO, TPRN, TPTE, TRA2B, TRAF1, TRAF3, TRAK1, TRAPPC10, TRAPPC12, TRAPPC3, TRAPPC8, TRIB1, TRIM15, TRIM24, TRIM27, TRIM40, TRIM45, TRIM47, TRIM55, TRIM67, TRIML2, TRIO, TRIP13, TRMO, TRPC4AP, TRPM4, TRPS1, TSHZ2, TSPAN16, TSPAN18, TSPAN3, TSPEAR, TSPYL2, TSPYL5, TTC22, TTC28, TTC34, TTC6, TTC7B, TTC9B, TTL, TTLL13, TTLL4, TTYH3, TUBA1C, TUBAL3, TUBGCP5, TUNAR, TUSC1, TUSC3, TVP23A, TXLNA, TXNL1, TXNRD1, U2AF2, UBALD2, UBAP2, UBAP2L, UBE2A, UBE2D2, UBE2N, UBE2S, UBE2V2, UBE3C, UBQLN2, UBTD1, UCP2, UFSP1, UHRF1, ULK2, UMODL1, UNC45B, UNC5A, UNC5B, UNC5D, UNC93B1, UNCX, UNKL, UPF2, UQCRC2, URAD, URI1, USE1, USP1, USP13, USP22, USP25, USP28, USP31, USP33, USP35, USP9X, UTP15, UTRN, UTS2, UVSSA, UXS1, VARS1, VCPKMT, VDAC1, VENTX, VGF, VHL, VPS33A, VPS37C, VPS37D, VPS53, VPS54, VPS8, VSTM2A, VSX2, VWA5B2, VWA7, VWC2, VWCE, WAS, WBP2, WDR27, WDR41, WDR47, WDSUB1, WFDC2, WFIKKN1, WIPI2, WLS, WNK1, WNK4, WNT11, WNT2B, WNT3, WNT6, WNT8B, WSCD1, WTIP, WWC2, XKR4, XPO6, XPO7, XRN2, XXYLT1, XYLB, XYLT2, YARS1, YBEY, YEATS2, YJU2B, YPEL1, YTHDF1, YWHAE, YWHAG, YY1, ZBED4, ZBP1, ZBTB14, ZBTB16, ZBTB17, ZBTB43, ZBTB45, ZBTB46, ZBTB5, ZBTB7B, ZBTB7C, ZBTB8A, ZC3H12B, ZC3H14, ZC3H7A, ZDHHC1, ZDHHC13, ZDHHC5, ZDHHC8, ZFAND5, ZFAND6, ZFAT, ZFHX3, ZFP41, ZFP57, ZFP90, ZFPM1, ZFPM2, ZFTA, ZFYVE16, ZFYVE27, ZIC2, ZIC5, ZKSCAN1, ZKSCAN5, ZMIZ2, ZMYND8, ZNF135, ZNF155, ZNF181, ZNF212, ZNF256, ZNF26, ZNF273, ZNF280D, ZNF287, ZNF3, ZNF316, ZNF331, ZNF354C, ZNF362, ZNF396, ZNF397, ZNF423, ZNF43, ZNF441, ZNF469, ZNF485, ZNF491, ZNF510, ZNF530, ZNF532, ZNF536, ZNF560, ZNF568, ZNF573, ZNF574, ZNF592, ZNF598, ZNF610, ZNF639, ZNF653, ZNF672, ZNF679, ZNF70, ZNF704, ZNF707, ZNF709, ZNF714, ZNF724, ZNF726, ZNF74, ZNF746, ZNF763, ZNF765, ZNF771, ZNF774, ZNF776, ZNF782, ZNF789, ZNF837, ZNF85, ZNF865, ZNHIT6, ZNRF4, ZSWIM1, ZXDC

Column: 41398_2026_4375_MOESM1_ESM.xlsx-Table_S5-Unnamed_11
Genes (290): ABR, ACADM, ACTN1, ADAMTS13, ADAMTSL2, ADAP1, AGAP2, AIFM2, AK8, ALDH3B1, ALX4, AMH, ANKRD63, ANO1, ARHGAP22, ARID5B, ARMC5, ASPG, BAIAP2L2, BLOC1S4, BPIFA2, C1orf216, C2orf72, CADM3, CAMKK1, CAMSAP1, CCDC152, CCDC8, CCND2, CDH22, CERKL, CHST15, CLDN11, CLDN23, CLTCL1, COL16A1, COL27A1, COPS9, CR1L, CROCC, CUEDC1, CYB561, CYBC1, CYP26C1, CYP27C1, CYTH2, DDAH2, DGKD, DGKZ, DLL4, DNAJC6, DOK4, DRC11, DUSP22, DUSP6, DVL2, EBF3, ECEL1, EEF1D, EEFSEC, EFNA2, EGR2, EHBP1L1, ELN, EML1, ENPP6, EPCAM, EPS8L1, ESRP2, EXD2, EXOC3L2, FAM163B, FAM171A2, FANCD2OS, FANCI, FBXL18, FCHO1, FLOT1, FOXI2, FOXP4, FSIP2, GABRD, GAL3ST4, GATA4, GDF1, GDF6, GJA4, GLI2, GLIPR2, GNAL, GNL3L, GP5, GRIN1, GSTO2, HAPSTR2, HCRTR2, HDAC4, HEYL, HIC1, HIVEP3, HORMAD2, HSPG2, IGLON5, IL17D, IMPA2, IMPDH1, INIP, INPP4B, INPP5F, IRX1, IZUMO2, JAG2, JPH4, KALRN, KAZN, KCNJ9, KCNT1, KIF2A, KLF15, KLK7, KRABD1, LARS1, LDHD, LHX2, LIAT1, LRFN1, LRP8, LRRC1, LSAMP, LTBP4, M1AP, MAGI2, MANBA, MARVELD2, METRNL, MGST2, MIDEAS, MIGA2, MOV10L1, MRGPRG, MSX1, MTA1, MVB12B, MYO9B, NBPF8, NFIC, NID1, NOL4, NOL4L, NPFFR2, NR2F1, NRN1L, NRXN1, NRXN2, NSMF, NTPCR, NXN, OCA2, OLFM2, ONECUT1, OPCML, OR2L13, ORAI3, OSBP2, OXTR, PALM2AKAP2, PARVG, PCDHB5, PCDHB6, PCSK6, PDE4A, PDE4D, PDLIM4, PDXDC1, PEAR1, PERM1, PIEZO1, PIGL, PIM3, PIWIL2, PKD2L2, PKDCC, PLEC, PLEKHH3, PMEPA1, PPP1R36, PRDM8, PRKCA, PRKD2, PRLH, PRR36, PRRT4, PRSS50, PTGR3, PTK2B, PTPRN2, PXN, RAB11FIP5, RAB38, RADIL, RALGAPA2, RAP1GAP, RASA3, RCC2, REPIN1, RGS14, RHCG, RIMS1, RPTOR, RTKN, RTN4RL2, RUBCN, RUNDC3A, RUVBL1, SAMD14, SCART1, SCGB3A1, SCRT1, SEMA3G, SETBP1, SH2B3, SH2D3C, SHH, SHISA7, SHROOM1, SLC16A12, SLC6A12, SOWAHB, SPACA1, SPEG, SPSB1, SRCIN1, SRRM3, SRSF5, SSU72, ST18, SYCP1, SYT5, SYVN1, TASOR, TBCD, TBX15, TCEA3, TH, TINAGL1, TK1, TMEM200C, TMEM229B, TMEM232, TMEM47, TMEM92, TNR, TNXB, TOP3A, TRAPPC9, TSPAN14, TTC12, TTC7B, TTYH3, TUBA1C, TUBGCP5, UAP1, UBL3, UQCRC1, USP12, USP35, UTF1, VPS35L, VPS51, WDR43, WFS1, WNT1, WNT7B, WT1, YBX2, ZBTB46, ZC3H12D, ZC3H18, ZDHHC14, ZFP57, ZFP64, ZFTA, ZFYVE28, ZNF264, ZNF273, ZNF331, ZNF575, ZNF662, ZNF703, ZSCAN23

Column: 41398_2026_4375_MOESM1_ESM.xlsx-Table_S5-Unnamed_16
Genes (240): ABR, ACTN1, ADAMTS13, ADAMTSL2, ADAP1, AGT, AIFM2, AK8, ALDH3B1, ALX4, AMH, ARHGAP22, ARID5B, ARMC5, ASPG, BAIAP2L2, BLOC1S4, BPIFA2, C1orf216, C2orf72, C8orf90, CACNA1C, CAMKK1, CCDC152, CCDC8, CDH22, CERKL, CFAP298-TCP10L, CHST15, CLDN23, COL16A1, COL27A1, COPS9, CR1L, CUEDC1, CYB561, CYBC1, CYTH2, DDAH2, DGKD, DGKZ, DLGAP2, DLL4, DNAJC6, DOK4, DUSP22, DVL2, EBF3, EEFSEC, EFNA2, EHBP1L1, EIF1, ELN, EML1, ENPP6, EPCAM, EPS8L1, ESRRB, FAM163B, FAM171A2, FANCD2OS, FANCI, FBXL18, FLOT1, FOXI2, GABRD, GAL3ST4, GATA4, GDF1, GDF6, GLI2, GLIPR2, GNAL, GNL3L, GP5, GRIN1, GSTO2, HAPSTR2, HCRTR2, HDAC4, HEYL, HIC1, HIVEP3, HMX1, HSPG2, IGLON5, IL17D, IMPA2, IMPDH1, INIP, INPP4B, IQSEC1, IRX1, IZUMO2, JAG2, JPH4, KALRN, KAZN, KCNJ9, KCNT1, KLF15, LARS1, LOC105379198, LRFN1, LSAMP, LTBP4, M1AP, MAGI2, MANBA, MARVELD2, METRNL, MGST2, MIGA2, MOV10L1, MRGPRG, MSX1, MTA1, MVB12B, MYO9B, NFIC, NID1, NOL4, NOL4L, NPBWR1, NPFFR2, NRN1L, NRXN1, NRXN2, NSMF, NTPCR, NXN, OCA2, OLFM2, OPCML, ORAI3, OSBP2, PALM2AKAP2, PCDHB5, PCDHB6, PCSK6, PDE10A, PDE4A, PDE4D, PDXDC1, PEAR1, PERM1, PIGL, PKDCC, PLEC, PLEKHH3, PMEPA1, PPP1R36, PRKCA, PRKD2, PRLH, PRR36, PRRT4, PRSS50, PTGR3, PTK2B, PTP4A3, PTPRN2, RAB11FIP5, RADIL, RALGAPA2, RAP1GAP, RASA3, RCC2, RGS14, RHCG, RIMS1, RPTOR, RTKN, RTN4RL2, SAMD14, SCART1, SEMA3G, SERTAD2, SETBP1, SH2B3, SH2D3C, SHH, SHISA7, SHROOM1, SLC16A12, SOWAHB, SPACA1, SPEG, SPSB1, SRCIN1, SRRM3, SRSF5, SSU72, ST18, SYCP1, TASOR, TBCD, TBX15, TH, TINAGL1, TK1, TMEM229B, TMEM232, TMEM47, TMEM92, TNR, TNXB, TOP3A, TRAPPC9, TSPAN14, TTC7B, TTYH3, TUBA1C, TUBGCP5, UBL3, UQCRC1, USP35, UTF1, VPS35L, VPS51, WDR43, WFS1, WNT1, WNT7B, WT1, YBX2, ZBTB46, ZC3H12D, ZC3H18, ZDHHC14, ZFP57, ZFP64, ZFTA, ZFYVE28, ZNF264, ZNF331, ZNF536, ZNF575, ZNF595, ZSCAN23

Column: 41398_2026_4375_MOESM1_ESM.xlsx-Table_S5-Unnamed_18
Genes (362): ABR, ACTN1, ADAMTS13, ADAMTSL2, ADAP1, AGAP2, AIFM2, AK8, ALDH3B1, ALX4, ANKRD63, ANO1, ARHGAP22, ARHGAP39, ARID5B, ARMC5, ASPG, BAIAP2L2, BARX1, BLOC1S4, BPIFA2, C1orf216, C1orf94, C2orf72, CACNA1C, CADM3, CAMSAP1, CATSPERZ, CCDC152, CCDC8, CDH22, CERKL, CHKB, CHST15, CIMIP2C, CLDN11, CLDN23, COG2, COL16A1, COL27A1, COPS9, CR1L, CRACR2B, CTDP1, CUEDC1, CYB561, CYBC1, CYP26C1, CYP27C1, DBF4, DDAH2, DGKD, DGKZ, DLGAP2, DLL4, DNAJC6, DOK4, DRC11, DUSP22, DVL2, EBF3, ECEL1, EEF1D, EEFSEC, EFCC1, EFNA2, EGR2, EHBP1L1, EIF1, ELFN1, ELN, EML1, EML3, ENPP6, EPCAM, ERLEC1, ESRP2, ESRRB, ETS1, EXD2, EXOC3L2, FAM163B, FAM171A2, FANCD2OS, FANCI, FANK1, FCHO1, FLI1, FOXD2, FOXI2, FOXP4, GABRD, GAL3ST4, GAPDHS, GATA4, GDF1, GDF6, GJA4, GLI2, GLIPR2, GNAL, GNAZ, GNL3L, GP1BB, GP5, GSTO2, GSX1, GTPBP1, HCRTR2, HDAC4, HEYL, HIC1, HIVEP3, HM13, HMX1, HS6ST1, HSPG2, IER2, IGIP, IL17D, IMPA2, IMPDH1, INIP, INKA1, INPP4B, INPP5F, IQCE, IRX1, IRX2, IZUMO2, JPH4, JSRP1, KALRN, KAZN, KCNJ9, KCNT1, KCP, KCTD15, KCTD21, KIF2A, KLF10, KLF15, KLK7, KRABD1, LARS1, LDHD, LGALS8, LHX2, LIAT1, LMTK3, LMX1A, LOC441239, LRBA, LRFN1, LRMDA, LRRC1, LRRC26, LRRC36, LSAMP, LTBP4, M1AP, MAGI2, MANBA, MAP3K7CL, MARVELD2, MCUR1, MEST, METRNL, MGST2, MICALL2, MIGA2, MOV10L1, MRFAP1, MRGPRE, MROH5, MSX1, MTA1, MVB12B, MYO9B, NABP2, NBPF8, NCR2, NFIC, NID1, NOL4, NOL4L, NOTCH1, NOTCH4, NPBWR1, NPFFR2, NR2F1, NRDC, NRN1L, NRXN1, NRXN2, NTPCR, NUDT14, NXN, OBI1, OCA2, OLFM2, ONECUT1, OPCML, OR2L13, ORAI3, OSBP2, OTX1, OXTR, P2RX1, PADI2, PALLD, PALM2AKAP2, PARD6G, PARP10, PARVG, PCDHB5, PCDHB6, PCDHGA2, PCDHGA6, PCSK6, PDE10A, PDE4A, PDE4D, PDLIM4, PDXDC1, PEAR1, PERM1, PIGZ, PKD2L2, PKDCC, PLEKHA4, PLEKHH3, PMEPA1, PPP1R12C, PPP1R36, PRDM8, PRLH, PRR36, PRR7, PRRT1, PRRT4, PRSS50, PSME4, PTGR3, PTK2B, PTPRN2, PXDN, PXN, RADIL, RALGAPA2, RAP1GAP, RASA3, RCC2, REPIN1, RGS14, RHCG, RIMS1, RPTOR, RTKN, RTN4RL2, RUBCN, SAMD14, SCART1, SCGB3A1, SCRT1, SEMA3G, SEPSECS, SETBP1, SFTA2, SH2B3, SH2D3C, SHH, SHISA7, SHROOM1, SLC16A12, SLC25A39, SLC43A3, SLC44A5, SOWAHB, SOX10, SPACA1, SPATC1L, SPEG, SPSB1, SRCIN1, SRRM3, ST18, STRN4, SYCP1, SYT5, TAS1R2, TASOR, TBCD, TBX15, TCEA3, TDP1, TH, THEM6, TINAGL1, TK1, TMEM200C, TMEM229B, TMEM232, TMEM47, TMEM92, TNFRSF12A, TNR, TNXB, TOP3A, TRAPPC9, TRIP6, TSPAN14, TSTD1, TTC12, TTC7B, TTYH3, TUBA1C, TUBB, TUBGCP5, UAP1, UBL3, USP35, UTF1, VPS35L, VPS51, VSIG10L, VSTM2A, WDR43, WFS1, WNT1, WNT7B, WT1, YBX2, YDJC, YIF1B, ZBTB41, ZBTB46, ZC3H12D, ZC3H18, ZDHHC14, ZFP36L2, ZFP57, ZFP64, ZFTA, ZFYVE21, ZFYVE28, ZIC1, ZMYND8, ZNF264, ZNF273, ZNF331, ZNF503, ZNF536, ZNF575, ZNF594, ZNF660, ZNF662, ZNF703, ZNF718, ZPBP, ZSCAN23, ZSWIM9

Column: 41398_2026_4375_MOESM1_ESM.xlsx-Table_S9-Unnamed_7
Genes (5): ASIC1, DGKZ, NOTCH4, P4HA2, TP73
